Paper: PMC4013428
Source: Rummagene, which extracts columns of genes from supplementary tables. Genes are given as human symbols even where the study used another organism, and not in the table's order.

Column: path0232-0553.nxml--Gene
Caption: of five frozen MPCs resulted in a total amount of sequencing per sample of 1.**3**  Identification of expressed chimeric transcripts in five micropapillary breast carcinomasRAE1AURKAFAF1UNC84AUSH2ACDK12SURF1SULF2CDK5RAP3HPRG1TCEB1DYDC2IFI44BX640963RALYC1orf86CALB2C17orf57
Genes (28): ATRX, MAP2K6, TP53, ADGRV1, CHD4, FOXA1, FBN1, DCHS2, CDC25B, PIK3CA, NBPF10, HMCN1, MAP3K1, DST, ZFHX4, RBBP8, APC, CUBN, AGFG2, DOCK11, ATN1, SRCAP, CSMD2, MAP3K4, SHROOM4, MAP1A, AKT1, SPEN

Column: path0232-0553.nxml--Gene_5
Genes (17): UBE2V1, LASP1, SYNGAP1, TSEN54, DNAAF11, CYB5B, DENND1C, PDLIM5, MUC1, TSPAN14, SLC2A1, NSF, ELMO2, MRPL21, CD46, IFI44L, BCAS4

Column: path0232-0553.nxml--Gene_3
Genes (16): SUN1, CDK5RAP3, SURF1, RAE1, ELOC, CALB2, IFI44, AURKA, FAF1, EFCAB13, USH2A, SULF2, FAAP20, CDK12, RALY, DYDC2
